Paper: PMC5912671
Gene lists read by software from the paper's tables and supplementary files (Rummagene). Names were converted to human gene symbols, whatever the organism studied; row order is not kept.

Column: v1.xml-Table_2-Responsible_Gene
Genes (7): FANCA FANCB FANCC FANCD2 FANCE FANCF FANCM
